Source: Rummagene, which extracts columns of genes from supplementary tables. Genes are given as human symbols even where the study used another organism, and not in the table's order.

Genes (1083): NALCN, BARD1, BUB1, ALOXE3, CHAC2, KLHL29, CTSD, KCTD11, MRPS28, ANKRD24, C11orf86, NTNG2, DEPDC1, PRIM1, LMNB1, TGFBI, GINS3, FGF11, GIPR, CCDC34, TACC3, SLC12A2, PLK1, OSCP1, VBP1, CCDC68, KDM4B, PGAM4, PEG10, KIF2C, RHCG, BEAN1, NIPSNAP3A, TCF7L1, ZNF624, PSORS1C1, POLR3G, IL2RG, PPARGC1A, SPC25, ODC1, AURKA, RPS6KA2, EZH2, C1R, PTX3, SLC35F3, PNPLA7, TGM2, ITFG2, CENPS-CORT, DCUN1D5, DSCC1, CAPN12, ICAM1, WNT9A, DAPK3, TYMS, NOVA2, HCN4, SLC26A9, PML, TATDN3, MESD, ARHGEF4, PSMC3IP, IFRD1, PDE3A, OGFR, RUMY2, TP53INP1, ZBTB34, CDC50A, ZNF273, SLC2A1, TMEM132A, TTK, PSTK, DTWD2, TPBGL, GPR19, DNMT1, NDC80, ORC6, BRCA1, EFR3B, DPF1, PANX2, HELLS, STC1, LXN, XDH, CDC37L1, MCM8, STAT2, ALS2CL, GATA5, ADGRE1, CCNB2, MUC3A, FANCM, COL7A1, PMF1-BGLAP, FOSB, PCDH9, ICA1L, CD68, CPLX2, FLNB, GINS2, SPHK1, ARHGAP31, GGTLC2, CHPF, RAP1GAP2, SLC4A5, CCL5, CCDC167, NOSTRIN, RTL8C, PRSS22, IFIT3, PRC1, NAV2, WIPF3, STK33, DEK, CCDC150, ATP8B2, GPR161, SLCO4A1, SNRNP25, HASPIN, WIPI1, ALX1, NCAPH, RAD51, CDCA5, MYPN, EFNB3, TRIM14, RMI2, TGFB1I1, HIF1A, ESCO2, EPPK1, RADIL, ADAMTS7, H2AX, ASB4, CEP85, DHFR, CYGB, CHAF1A, KLF7, OSGIN2, CNTLN, NFATC2, TIMELESS, KIFC1, GALNT12, POGLUT3, JUN, SSBP3, TMEM37, NEIL3, NOL12, CEP78, ZBTB47, SPC24, KIF4A, CDCP1, PAG1, CDC25A, TPX2, ZWINT, APOL2, MICAL2, LPAR2, BMAL2, NCAPD3, ORC5, RFC5, NEK6, HOXD9, BANK1, GBP3, RDH14, IL6R, ACTL6A, ASPM, CHEK1, BRI3, CPA4, CCNE2, FANCB, MKI67, SERINC2, TIMP2, E2F7, CLMP, SLC47A1, GBP4, CCDC148, DNM3, MTFR2, ABLIM3, PPFIA4, CERS1, EMP2, NPHS1, LURAP1L, ISG15, TRIM73, MELK, ARID3B, LPCAT1, POLD3, OIP5, ANGPTL4, TMPO, MX1, TRIM25, SATB1, CMPK2, RGS11, PPARA, OAS3, ARHGAP11B, HSPG2, HMBS, MAP1LC3A, INSYN2B, ALOX5, SAMHD1, XAF1, PASK, GFOD1, DIAPH3, APOBEC3B, PFKFB4, SSRP1, PHF19, FBXO5, GALNT13, CCBE1, SMC4, CDC25C, NYAP1, ARL4A, FGFR3, HAS3, AGRN, TM4SF19, HLA-G, TMEM178A, TAGLN, HSPA1A, SCG2, GTPBP8, ZNF680, NUP160, KNSTRN, BEX4, SHISAL1, SLC40A1, PLAUR, STMN1, CFL1, POLQ, RRM1, NUDT15, GALNT9, CDK17, FIGNL1, RASGRF1, SERP1, HHIP, EIF2AK2, SCN5A, TREX1, CRY2, PLEC, GREB1, TONSL, ABCA1, COL6A1, HHEX, EPS8L3, THSD7A, KIF1A, KRT4, WDR76, IL24, MAGED4B, HIRIP3, H4C8, NSMCE4A, ZNF300, POU2F2, DNAH17, CCNA2, PPP1R3B, SLC39A13, FAM111B, UBE2T, RSAD2, AFAP1L1, HCAR2, BTN3A3, TRMT10A, RAC2, SULT1C2, ATAD2, ID2, TACC1, MGAT5, MDGA1, MELTF, EFHD2, FBXL16, KCNK6, L3MBTL1, DHX33, KIRREL3, OXTR, MAPK8IP3, LONRF1, KCNMA1, NMNAT2, PLIN2, CHST2, DONSON, CAMSAP3, CASKIN1, IFI27, SPAG16, GOLGA6L9, NCAPG, PDGFA, SIRT1, RIBC2, RUMY4, DEPDC1B, SLC25A33, FAAP24, SACK1D, FANCA, QRICH2, FOSL1, HMGB2, MIS18BP1, TNXB, SUZ12, NDC1, GLIPR1, PARP2, AZU1, UAP1L1, KIF18B, GAD1, MAF, CHPF2, TAP1, AREG, COXFA4L3, BLM, TRAF1, PDZD7, NEK2, ENO2, ARID5A, TRIM67, TAPBP, ADORA2A, TRIM22, IL6ST, CPNE3, RAD23B, TRIM21, PCLAF, ARHGAP42, GPATCH11, BUB1B, SHFL, OAS2, EFNA5, TAF9B, RRM2, TRUB1, ZC3HAV1, COL6A2, PARPBP, POC1A, GRIP2, APPL1, BRIP1, CHP1, ATP2A1, RPA2, RAD54L, ITGB3BP, CDH3, MLKL, ADISSP, CEP55, IGFBP1, BEX2, PLAT, PI3, PIMREG, SMC1A, OBSCN, SPDEF, DUT, KNL1, TBC1D3H, ERAP2, RUMY1, NPC1, SNRPC, TUBA1B, TRIM56, LCP1, SHOX2, TMEM97, SPOPL, HCN2, GBP1, GRIN3B, MIB2, RAB3A, RTL8B, CDC45, PRR11, C1D, TRIM45, ZDHHC20, TAF1B, SLF1, DDX60, SLC6A6, RRAD, SERPINA6, LHFPL6, SLC25A13, BATF2, SPINT1, PALM2AKAP2, FANCC, SPTSSA, SLAMF7, NTRK3, DET1, PLSCR1, JADE1, GEN1, SLC23A1, EHD1, FGFR2, LIPH, TRDMT1, TBC1D3F, F3, TNS1, SLC17A7, PTK6, MEGF8, CFB, LAMC2, IGSF10, E2F8, C11orf68, ALPK3, CBFA2T3, CKMT1A, BNC2, RIN1, IL6, CDK1, AOC3, ADGRB1, SPRED3, ASF1B, HLA-C, PLA2G4C, RAD51AP1, IFIH1, TNFRSF25, RUNX2, XRCC4, PLCXD3, CEP15, FADS3, DEPDC7, DLGAP5, POLE2, DACT2, IFIT1, HS3ST1, SPNS2, CKAP2L, PRKAG2, NOD2, NTN5, NKAIN1, LRRN2, UBA7, HSPA2, POLA2, POLA1, KNTC1, LOX, APOH, SRCIN1, SLC9A3, FBXO43, CTSV, RGS16, USP1, MEGF6, CAPS2, RAB11FIP2, MUC20, NOXA1, PPP2R5B, KIF14, CDKN2C, AKAP5, HAT1, NT5C1B-RDH14, LMTK3, LHX9, LRRC3, DTYMK, MX2, TMEM106A, ECT2, ABHD10, SLC6A17, CDCA3, NUBPL, IRF9, MYADM, IFI44, TTLL11, MAP1S, RRAGD, AXL, GJB2, DDIAS, CA9, FAM43A, TEDC2, GAL3ST1, AUNIP, CLEC4E, BCL2A1, CPS1, FA2H, UBE2C, ADM, KCNQ3, SPOCD1, TNFRSF10D, RBCK1, MCM5, CACNA1B, IQCN, KIAA1549L, HMGA2, PARP14, LGALS9, IMPA1, PTPRF, NLRC5, GFRA1, MIS18A, CHD5, RAD51C, KLC3, AHDC1, PBK, GREM1, EBI3, TYMP, ATG2A, PARP12, CRYM, TPBG, SMC2, CAVIN1, PYROXD1, BARX1, TSPAN18, MXD1, RFC2, SLC36A4, CORO2B, MROH1, PRIMPOL, RIGI, SHCBP1, ADGRG2, TMCC2, TEDC1, EPC2, TSPAN7, E2F1, KRT85, AOC2, SFRP4, IGDCC4, MND1, STT3B, CD22, FOXM1, EFCAB11, GM2A, CDCA8, COL5A1, TMEM45A, PARP10, CDC7, HAUS8, XRCC3, ITGA3, PIGZ, CTH, EIF3J, HLA-F, SP110, TNNI3, N4BP3, ZNFX1, NLGN3, IGFBP3, ENOX2, H2BC13, PID1, CDKN3, GBP2, MNMIP1, TOP2A, ALDH1A1, FIRRM, SELPLG, DNA2, SAMD9, FHDC1, TCF19, MICB, MANEA, SEMA7A, SORCS2, CXCR4, TINAGL1, ARHGEF39, PLK4, TRIM5, RAB6B, ZNF367, DUSP5, ZMIZ2, RFC4, ALDH2, ALDOC, ASH2L, SP140L, NEFL, HCAR3, RTKN2, CENPA, MCM6, COL4A3, SLC2A14, TMEM140, SENP1, IFI6, MASTL, CMC2, FAM13A, DTL, TK1, PDLIM7, PLXNA3, SLC22A31, ETS1, SLC16A13, RFPL2, L1CAM, FSTL4, PXDN, FILIP1, KIF24, SLC16A6, RAD54B, HDIP1, BEGAIN, FN3K, P2RY11, TM4SF20, CSTB, AURKB, CIT, EXOC3L2, ZNF675, SERPINB7, SCARF1, NRGN, MCM10, PLA2G4A, CCDC18, SASS6, ARVCF, SLC3A1, OLFML3, MYCBP, SAA1, SH2D3C, DNER, SAA2, GLO1, IL1B, TMOD1, PAPLN, MAPT, ASRGL1, OLR1, PDHB, NPIPB6, FRMD8, ITGA5, COQ3, TRANK1, ZNF25, RASGRP3, FANCI, SAPCD2, SLC26A6, SRGAP2C, PKMYT1, NUF2, SHC2, CYP1A1, DNAJB5, CPM, PLA1A, INSL4, ARX, NELFCD, LIN9, HNRNPA2B1, TNFRSF1B, ACHE, FLNA, LOXL4, ANKRD2, ARMC2, MIX23, GINS4, PDCD4, NAV3, WBP2, CREB3L3, MSX1, GPSM2, INTS6, AOX1, CENPK, HELZ, P2RY2, DBF4B, KIF15, TMEM102, ACOX2, IFITM1, SLC16A2, CTDSP1, PTTG1, PODXL, CD274, ZZZ3, PARP9, GFRA2, GTSE1, COQ5, CUTC, SLC2A3, INSIG1, IFI16, TMEM237, SDR42E1, PSIP1, AHNAK2, LRRC46, DTX3L, CENPI, LRP1, GOLGA3, LRRCC1, ANLN, HSPA1B, FANCD2, ISOC1, RACGAP1, HPSE, TM4SF4, RBM34, CENPM, GOLT1A, HAL, IL17RD, METRNL, SEMA4B, DDX60L, IDUA, ARHGAP11A, VRK1, CCNP, TNFAIP8, TMOD3, ADH6, CKS1B, SELENBP1, ID3, CSE1L, MTX2, CREG2, APOL1, EME1, KIF23, DNAH11, BRCA2, CHRNB4, IFI44L, IFIT2, H3C6, CENPE, UPK1A, NEMP2, TMEM171, LGR6, EFNB1, MEAK7, HLA-B, CCND2, SNX33, KIF22, BZW2, IFITM10, KCNK5, EXO1, REC8, PMF1, OAS1, CLEC2B, TTYH2, ANTXR2, MRAP2, CHAF1B, CENPU, SGSH, HMMR, MT2A, SLC7A9, DKK3, ANPEP, CRMP1, CDH4, SMTN, AMPD3, MFAP1, H2BC21, PTPRN2, CKAP2, MTFR1L, NPR1, FECH, KIF20B, UBE2L6, MTSS1, MMP19, NIPAL4, PTP4A1, ADCY1, ZC3H6, ZNF165, GMNN, DKK1, RFC3, ABCA3, C17orf67, KIF11, MT1X, ZNF774, ID4, CENPF, NUSAP1, PDK4, P4HA2, STIL, HSH2D, HRH1, PLXNB3, BIRC5, ABCG2, HJURP, CLDN2, TPRG1L, FEN1, DSN1, SLITRK6, ERCC6L, CREBRF, SKA3, YEATS4, MRPL47, RAB14, HELZ2, SAMD11, CX3CL1, TMEM158, LIG1, PLEKHM1, KRT34, SGPL1, CILP2, IDO1, LMO4, CPAMD8, UCN2, CIP2A, ATAD5, ITGB3, TRAIP, ORC1, HSD17B14, FKBP5, WDR62, ZGRF1, HK2, KRT19, RMI1, MYBL1, CKS2, CENPN, LGALS3BP, NNMT, THEMIS2, E2F2, IFT74, SERPINE1, HACD2, EPHB2, SAYSD1, MAD2L1, OMA1, GPRC5A, CHRNA5, BAIAP3, CREB3L2, ZNF511, PNCK, ZWILCH, MTBP, IL17RB, PSD4, RNF212, PRDM16, SRR, PLEKHG5, KIAA1217, SGO2, CLSPN, RBL1, SGO1, CCDC77, GJB3, DMC1, ITGB6, XRCC2, CENPH, CENPL, ITGA2, PPP1R13L, LAMB3, JCAD, TSEN15, LAMP3, SPOCK1, COL26A1, OASL, CRISPLD2, POU5F1, PLB1, DHX58, ADAM19, VAV3, IRF7, GRIN2D, BCAS2, LRRC32, KIF12, WDR81, DEPTOR, CENPO, DIRAS1, MMS22L, SAMD9L, EEIG1, LOXL2, FCMR, BCAS1, CENPW, FSBP, SFXN3, DYSF, SKA1, MYH9, CSF2, RDM1, DNAJC9, MNS1, CEP152, EGLN3, XBP1, NCAPG2, CDC6, ATP5F1B, C3orf52, STRIP2, GBP5, DPEP1, BAAT, SCYL3, MYBL2, C5orf34, MAST1, NID2, SLC27A2, JPH3, EXT1, SLC7A7, IFI35, PDE7B, MCM4, CD82, HERC6, GRM4, CCN5, KIF18A, NDRG1, TRIM34, ARID3A, SBSN, RTN4IP1, GPR157, KIF4B, H2AZ2, SPAG5, C18orf54, ZFP36L2, APOL3, MCM7, KIF20A, SP100, TIPIN, CCDC138, WDHD1, SEZ6L2, DENND6A, PTAFR, STEAP1, NUDT1, CCNB1, CENPP, GDPGP1, CEP128, ST6GALNAC4, HERC5, ITPR3, WHRN
Column: mmc2.xls-Table_S2-Supplementary_Table_2_Differentially_expressed_genes_after_SBF2-AS1_knockdown
Caption: A549 cells, and the results revealed that the expression of numerous genes was altered (**Table S2**)  Document S2. Tables S1–S6

Genes (143): FANCA, NCAPH, E2F8, SMC2, ID3, ASPM, ANLN, DTYMK, HHEX, RAD54L, TPX2, RAD51C, KIF23, NUSAP1, SKA3, SMC4, DMC1, PDCD4, ZWINT, MND1, GMNN, ID2, H2AX, KIF11, CCNB1, CCNB2, LIG1, OSGIN2, CKS1B, CENPF, BUB1B, BIRC5, AURKA, PSMC3IP, BLM, MKI67, CKS2, DBF4B, BRIP1, DDIAS, SPC25, TIPIN, OIP5, SASS6, ERCC6L, CDC25A, PDE3A, HASPIN, TTK, NDC80, XRCC2, KIF2C, KIF18A, TACC1, E2F7, MCM8, FOXM1, YEATS4, CDCA3, FANCI, BRCA1, SGO2, KIF15, CCNA2, GTSE1, HJURP, RBL1, LIN9, RACGAP1, AURKB, CDCA5, EXO1, CHEK1, PLK1, PLK4, CDC6, E2F2, SKA1, CDCA8, RAD54B, KIFC1, POLA1, CCNE2, PTTG1, CEP55, RAD51, CDC45, NCAPG2, MCM6, CLSPN, ID4, NCAPD3, BRCA2, PRC1, KIF20B, CDKN2C, CKAP2, CDKN3, PKMYT1, APPL1, UBE2C, BUB1, ESCO2, BARD1, SACK1D, KIF22, HELLS, CIT, NEK2, NUF2, CDK1, SPAG5, MAD2L1, FANCD2, CHAF1A, ZWILCH, DLGAP5, PBK, CDC7, STMN1, LRRCC1, CHAF1B, PTP4A1, NCAPG, DSCC1, MNS1, DSN1, SPC24, FBXO5, SMC1A, TACC3, FBXO43, MTBP, TIMELESS, SGO1, PMF1, KNTC1, MCM7, CENPE, CENPA, CDC25C, HAUS8, E2F1
Column: mmc2.xls-Table_S5-Supplementary_Table5_Cell_cycle-related_genes_that_were_downregulated_after_knockdown_of_SBF2-AS1
Caption: A549 cells, and the results revealed that the expression of numerous genes was altered (**Table S2**)  Document S2. Tables S1–S6

Paper: PMC6506611
